Paper: PMC3208316
Gene lists read by software from the paper's tables and supplementary files (Rummagene). Names were converted to human gene symbols, whatever the organism studied; row order is not kept.

Column: v1.xml--Primers_Used_to_Confirm_Gene_Knockdown
Genes (5): ACVR1, ACVR1B, BMPR1A, BMPR1B, TGFBR1
